Paper: PMC3848637
Gene lists read by software from the paper's tables and supplementary files (Rummagene). Names were converted to human gene symbols, whatever the organism studied; row order is not kept.

Column: 1471-2164-14-624-S1.xls-Sheet1-Additional_File_1_Genes_included_in_the_shRNA_screen
Caption: The shRNA screen, schematically depicted in Figure **1**  Additional file 1Genes included in the shRNA screen  Click here for file
Genes (183): ACTA2, ADGRL3, AHR, AKT2, ANAPC1, ANKRD22, ANOS1, AOPEP, ARB2A, ARHGAP10, ARHGEF10, ARHGEF39, ARID1A, ARID1B, ARPP21, ARSB, ASXL1, ATM, ATXN1, B3GAT2, BHLHE40, CA9, CASKIN1, CASP8AP2, CCDC107, CCIN, CCND1, CCNE1, CD72, CDKN2A, CDKN2C, CHD9, CLN8, CLTA, CNTNAP2, COL5A1, CREB3, CREB3L4, CRYBG2, CSMD3, CTNNA3, CYLC2, DCC, DKK3, DLG2, DLL3, DMD, DPP6, EFHD1, EGFR, EGR2, EID2, EID2B, ELP4, ERBB2, ERBB4, FAF1, FANCC, FGFR2, FHIT, GATA2, GATA6, GBA2, GIGYF2, GLIPR2, GLIS3, GMFG, GNB5, GNE, GRID2, GRIK2, GRM5, GSK3B, HGF, HINT2, IFNL1, IMMP2L, KLF5, KMT2C, KRAS, LAMA2, LINGO2, LIPF, LIPJ, LIPK, LIPM, LIPN, LPP, LRBA, LRP1B, MACROD2, MAOB, MAP2K4, MBD2, MBOAT1, MED13L, MED29, MICAL2, MYC, NAALADL2, NEGR1, NFIB, NOL3, NPR2, NRG3, NUAK1, NUP153, PAF1, PAK4, PAWR, PCDH9, PEX2, PLCB4, PLEKHA5, PLEKHG2, PLOD2, PLPP3, PLSCR1, PLSCR2, PLSCR4, PLSCR5, POU5F2, PPP1R12A, PRKN, PTEN, PTPRD, RB1, RECK, RGP1, RGS6, RNF38, RNLS, ROBO1, RPS16, RRM1, SALL1, SAMD4B, SELENOV, SGCZ, SIT1, SMAD2, SMAD3, SMAD4, SMAP1, SMURF1, SMYD3, SNCAIP, SNX1, SPAG8, STAMBPL1, STS, SUPT5H, SYCN, TESK1, TEX14, TFDP1, TGFB1, TGFBR1, TGFBR2, TIMM50, TLE1, TLN1, TMEM132D, TMEM8B, TNC, TNFSF15, TNFSF8, TOX3, TP53, TPM2, TRAF7, TUSC3, TYR, USP47, WWOX, YAP1, ZDHHC21, ZFP36, ZFYVE9, ZNF260, ZNF382, ZNF423, ZNF529

Column: 1471-2164-14-624.nxml--Gene
Caption: Focusing primarily on the 5**2**  Summary of validation for target knockdown and growth phenotypeKRASSMURF1CDKN2ACCNE1NUP153KLF5
Genes (6): CCNE1, CDKN2A, KLF5, KRAS, NUP153, SMURF1

Column: 1471-2164-14-624-S4.xls-Sheet1-Unnamed_1
Caption: expected by chance; false discovery rates (FDR; q values) are reported in Additional file **4**  Additional file 4Correlation coefficients (R) and false discovery rates (q) for all hairpins targeting the same gene  Click here for file
Genes (157): ADGRL3, AHR, AKT2, ANAPC1, ANKRD22, ANOS1, AOPEP, ARB2A, ARHGEF10, ARHGEF39, ARID1A, ARID1B, ARPP21, ARSB, ASXL1, ATM, ATXN1, CA9, CASP8AP2, CCIN, CCNE1, CD72, CDKN2A, CDKN2C, CHD9, CLN8, CLTA, CNTNAP2, CREB3, CREB3L4, CRYBG2, CSMD3, CTNNA3, CYLC2, DCC, DKK3, DLG2, DMD, DPP6, EFHD1, EGFR, EGR2, EID2, EID2B, ELP4, ERBB2, ERBB4, FAF1, FANCC, FGFR2, FHIT, GATA2, GATA6, GIGYF2, GLIPR2, GLIS3, GNB5, GNE, GRID2, GRIK2, GRM5, GSK3B, IFNL1, IL6, IMMP2L, KLF5, KMT2C, KRAS, LAMA2, LINGO2, LIPF, LIPK, LIPM, LPP, LRP1B, MACROD2, MAOB, MAP2K4, MBD2, MBOAT1, MED13L, MICAL2, MYC, NAALADL2, NEGR1, NFIB, NOL3, NRG3, NUAK1, NUP153, PAK4, PAWR, PCDH9, PEX2, PLCB4, PLEKHA5, PLEKHG2, PLOD2, PLPP3, PLSCR1, PLSCR2, PLSCR4, POU5F2, PPP1R12A, PRKN, PTEN, PTPRD, RB1, RECK, RGP1, RGS6, RNF38, RNLS, ROBO1, RRM1, SAMD4B, SELENOV, SGCZ, SLC6A20, SMAD2, SMAD4, SMAP1, SMURF1, SNCAIP, SOS1, SPAG8, SRSF11, STAMBPL1, SUPT5H, TESK1, TEX14, TFDP1, TGFB1, TGFBR1, TIMM50, TLE1, TMEM132D, TMEM8B, TMSB4X, TNC, TNFSF15, TNFSF8, TOX3, TP53, TPM2, TRAF7, TUSC3, TYR, USP47, WWOX, YAP1, ZDHHC21, ZFYVE9, ZNF260, ZNF382, ZNF423, ZNF529
